Paper: PMC11066160
Gene lists read by software from the paper's tables and supplementary files (Rummagene). Names were converted to human gene symbols, whatever the organism studied; row order is not kept.

Column: fgene-15-1383609.nxml-TABLE_4-Gene
Genes (11): HMG20A, TFDP2, NIN, RAPGEF5, NPL, NEO1, STRIP2, STAG3, CCDC124, CEP68, PHF21A
